Paper: PMC7530336
Gene lists read by software from the paper's tables and supplementary files (Rummagene). Names were converted to human gene symbols, whatever the organism studied; row order is not kept.

Column: fcell-08-583850.nxml--Unnamed_0
Caption: its acyl derivatives and their transport is coupled to Na+ co-transport (Figure 3 and **Table 1**)  Carnitine transporters involved in cancerSLC22A5SLC22A4SLC22A16SLC6A14SLC16A9SLC25A20
Genes (6): SLC6A14, SLC25A20, SLC22A16, SLC22A4, SLC22A5, SLC16A9
